Paper: PMC9007851
Gene lists read by software from the paper's tables and supplementary files (Rummagene). Names were converted to human gene symbols, whatever the organism studied; row order is not kept.

Column: v1.xml-Table_3-Regulators
Genes (5): SSBP1 ALKBH4 METTL4 ALKBH1 HEMK2
